Paper: PMC13754643
Source: Rummagene, which extracts columns of genes from supplementary tables. Genes are given as human symbols even where the study used another organism, and not in the table's order.

Column: v1.xml-Table_2-Gene
Genes (23): CAV1 CAV3 CCL2 CD36 CPT1B DGAT1 FABP1 FABP3 FABP4 FOXO1 MYOD1 MYOG OAT PLIN2 PLIN3 PNPLA2 PRODH SLC1A1 SLC1A2 SLC25A2 SLC27A4 SLC36A1 SLC6A6
